Source: Rummagene, which extracts columns of genes from supplementary tables. Genes are given as human symbols even where the study used another organism, and not in the table's order.

Genes (5): KRT1 KRT5 C1QL3 KRT14 KRT15
Column: elife-91853-supp1.xlsx-Table_S1-Unnamed_13

Paper: PMC11021048
